Paper: PMC9959767
Gene lists read by software from the paper's tables and supplementary files (Rummagene). Names were converted to human gene symbols, whatever the organism studied; row order is not kept.

Column: nutrients-15-00941.nxml--Target
Caption: gene or for glyceraldehyde 3-phosphate dehydrogenase (GAPDH) and hypoxanthine phosphoribosyltransferase (HPRT) as housekeeping genes (**Table 1**)  Sequences of RT-PCR primers for gene expression analysisTLR4MPONECOX-2IFNγIL-1βTNF-αIL-6IL-8MMP-1MMP-3MMP-9PPARγGAPDHHPRT
Genes (9): ELANE GAPDH HPRT1 IL6 MMP3 MMP9 MPO PTGS2 TLR4
